Paper: PMC13752119
Source: Rummagene, which extracts columns of genes from supplementary tables. Genes are given as human symbols even where the study used another organism, and not in the table's order.

Column: DataSheet1.xlsx-Fig_1A-Gene_symbol
Genes (1058): QPCT GPR4 PLEKHA1 BAZ1A MMRN1 FOXP1 ASB9 PMCH ESM1 ENPP1 SOX18 TBC1D1 TRIM38 ROBO4 CD36 PTBP3 KCNJ8 FHL5 RASD2 SLCO2B1 SAMD5 PHACTR2 SLC25A24 VWF ARHGAP24 TBC1D2B TUSC3 CLDN5 FGL2 ABCB1 FAM114A1 CMTM3 OSBPL9 MMP9 DLL4 EPHA3 RAB32 S1PR3 STT3B IFITM3 ANGPT2 OSTF1 YAP1 LPP CNN1 PPEF1 INKA1 PNP MDFIC FAM13C KCNJ2 PRRX1 PTPRK SLC26A2 RGCC IGFBP3 GJC1 CYTL1 AJUBA HAPLN1 ISLR PARVB C1QTNF6 BCL6B MLKL STK3 VASH2 FURIN PRKG1 ETS1 STARD13 CCDC186 P4HA3 CMTM6 LOX LIMS2 CALHM2 VMP1 NAT1 FCGR2B PMEPA1 RFLNB NOX4 IL32 FXYD5 CD4 OLFML2A IBSP SMTN CYYR1 PRR16 PAWR CCDC3 SNRK GSN MGAT1 CCDC102B LAMA4 SPARC FKBP7 SPPL2A LYZ VGLL3 BTNL9 HTRA3 SPRY1 PPARG LYVE1 FHIP2A LAYN KIAA0040 HSD11B2 SLC66A3 CLEC1A FOXF1 ZIC1 UNC5B MYO1C FHOD1 ITGB1 ARHGEF17 RNASE1 ADAMDEC1 PPFIBP1 GIMAP5 MECOM H2AJ VNN2 SYDE1 EPS8 NID1 COL5A2 IL4R FRZB PTPRG EDN1 IFITM1 KLF10 NQO1 IFI27 LAMB2 CSPG4 TP53INP1 CAVIN2 TAGLN S100A8 FSTL1 LTBR NPR1 MAP3K20 SNTB1 PDE5A SDC2 APLN MEDAG CERKL CSAG1 RNF144B PLXNA2 NHERF2 FGL1 PLS3 ACTA2 IGFBP6 TNFSF10 CALHM5 JAK1 EMCN LTBP2 B4GALT1 ACE VASP TMEM74B SP100 VIM IFI30 CDH5 PEAK1 P2RY14 TXNDC9 SERPINH1 YPEL2 ISYNA1 PLXND1 TNFAIP8 PDE8A SORBS2 SULT1B1 HEY2 DOCK6 KLF6 CREB3L2 BGN HACD4 CDH6 FOXC1 SLK TGFBI TMEM204 CLIC1 KCTD10 SLC38A5 TSPYL5 IL3RA F2RL2 LDLRAD2 ERICH4 KYNU CRIP1 PIEZO2 CD59 TNFAIP1 NID2 CHST2 HYAL2 SERPINA5 LUM DUSP1 PCTP FES C1QTNF5 B3GNT2 FPR3 EHD4 MEF2C HTR1F UGDH PECAM1 DYSF RBMS1 ECM2 MSN SLC1A5 DLGAP5 ICAM2 KLHDC8B MAGEA12 STAT6 SLC39A8 ENPEP SLC7A11 MPEG1 NEURL1B NECTIN2 DACH1 COBLL1 EPSTI1 RUNX2 ABRACL CFH ATL3 TUBB6 MCAM SLC35B3 ANTXR1 PRSS23 PMAIP1 REP15 COLEC10 RECK AP2S1 FAM124B SPINK8 ADAMTS18 C1orf54 FCN3 CEP55 ADAM19 LEF1 CAPZA1 RFTN1 FCGR3A GLRX3 LYN PPM1F SLC40A1 CD2AP FCHO2 SLFN5 LGALS1 CCL3 ARL15 DCN HLA-DQB1 SUSD6 LXN PLSCR3 ISG20 LDB2 PGM2 CYTH3 SELENOM RSU1 BTG1 IVNS1ABP FNDC3B FN1 APOLD1 FCER1A GJA4 PLAUR PLXDC1 TIE1 ANXA1 CD248 SHC1 RUNX1 RCSD1 ITGA8 PLAU PTPRB BMP8A SOX17 TMEM26 DIAPH2 COL1A2 RAMP3 MCL1 MMP25 PLBD1 CALU FRMD8 NRARP ADAP2 F2RL3 AMOTL1 IRAK3 CNN2 ATP1B3 COL5A1 PDGFD ING1 WIPI1 ABCB4 GUCY1A2 MXRA5 CLEC3B ADAMTS1 FKBP1A SLFN11 PCDH1 CXCR4 ADA MYADM LOXL2 ACOT9 REST TNFRSF1B MYO1D ITIH5 HLA-DRA OSTC EGFL7 CD276 PLVAP ENTPD1 TPM1 CCN1 IL7R ANXA2 EGFLAM S100A9 CD79B KLRB1 B2M FLT1 GLT8D2 MGP TMEM39A ATP8B1 ADGRF5 MYL12B STEAP1B EVA1B TGFB3 ACVR1 SRPX2 OAF CCDC68 APOBEC3B PPBP ERG FRMD6 GMPPB HECW2 SNAI2 PPM1H ITGA1 BDKRB2 DNAJC1 GZMA EOGT GIMAP6 CA2 CCL26 MYH9 PARM1 TMTC3 SPON2 C11orf96 EPHA2 RNF149 MATN3 ANKRD50 PPIC PHLDA1 SH2D3C TMEM255B NEDD4 AGRN CYP1B1 MAF TMSB15A KCTD9 TLN1 FABP4 SLFN12 VSTM4 RASL12 ITGA4 STRA6 ITGBL1 ACTR3 CYSLTR2 FGD6 CD52 HLA-DRB1 TBX2 TSPAN2 ITGA5 MFGE8 TNFAIP3 RCN3 MCU CXCL1 PRMT2IP ZNF618 VRK2 BAK1 ECSCR C7 IPO11 ATG4A MFNG SVIL TMEM35B ADAMTS4 ADAMTS2 CRISPLD2 FHL2 RASAL2 TRPC4 ILK PROS1 ECE1 ST6GALNAC3 POGLUT3 ABCG2 KDR AREG TIMP1 NOSTRIN MYO1B ADCY4 LAMB1 RAI14 PFN1 FAM43A TINAGL1 SLCO2A1 PHLDA2 LIN7A MARVELD1 GLIPR1 EFNB2 P3H1 SWAP70 IFT20 TNFSF11 JUP MYO1E SEMA5A KCNE3 DUSP6 RELL1 PRDM1 MAP3K8 FAM162B ZFHX3 CCL15 EPHX4 PLK2 METRNL RNF128 VCL RRAS TMEM88 IRAG1 ARHGEF15 MFAP2 RBPMS SOX7 HAAO IKBIP DCBLD2 GIMAP7 DYNLT3 MGMT HLA-DPB1 PRF1 DOK4 CD55 CD46 ADAM12 SYNPO2 SEC24D EBF2 SINHCAF UTRN CAVIN3 LBH HBB HLA-DRB5 TP53I11 CASP4 TPT1 IFITM2 ABCC9 PDK4 GPER1 MS4A7 ITPRIPL2 MRC1 EXOC3L2 TCIRG1 PROCR PLA1A PERP EDNRA GPR183 GPC3 CHSY3 ANTXR2 DIPK2B LRRC32 PTP4A3 PODXL SLC30A7 COL3A1 CYBA ECM1 MNDA CCRL2 MXRA8 CKAP4 SEMA3C FLT4 ZNF503 AFAP1L1 POGLUT2 LHFPL6 HLA-DPA1 CYP4X1 ADGRL2 FOXF2 FCGR2A GEM TNFRSF10D SOCS3 SEPTIN6 CAV1 GAPT ARF4 OLFML3 INSR NRP1 ANGPTL2 DLC1 THBS1 KCNMB1 CENPW OAS2 FRMD4B NR2F2 MMP28 PLCG2 COL1A1 TPM2 HMHB1 OR51E2 PF4 CD34 ITPRIP TRPC6 ADGRL4 TM4SF18 ARHGAP15 FAM241A JAG1 FCMR RASIP1 MYL12A MSMP F13A1 KCNS3 INHBA BMP1 ITGAV COCH RHOBTB1 TNS3 ICAM3 RERGL ARHGAP29 SERPINE1 SIX1 REEP3 SYCP2 CCNDBP1 TXNDC5 COX7A1 HLA-F ANXA6 EBF1 F2RL1 CREM RASSF3 GGT5 CBLB GUCY1A1 NOTCH3 TBXA2R CETP SMOC2 SIPA1 PDGFB JCAD CTSK THBD GJA5 EFNA1 TMED3 TMEM37 CYSLTR1 MICA HPGD MS4A4A SMCO4 MS4A6A TAGLN2 COL9A1 FOLH1 BACE2 ANGPT1 THY1 GRK5 DUSP23 SLC38A2 VAMP8 JAML NIBAN2 SMAGP GRN DUSP5 CSTA WWTR1 PGF JCHAIN PDE3A CDA CAP1 CMTM8 NNMT VASN KITLG COLGALT1 MSR1 CPPED1 KLF11 CTSC IGFBP1 ACKR3 EMP1 TBX3 OLFML2B SPESP1 VAMP5 PXDN TMOD3 MMP14 CLEC14A PARVA COL4A2 TGFB1I1 GPRC5C MMRN2 PLN GALNT18 RNF152 SRGN ADGRA2 PEAR1 ADORA2B TBX15 OR51E1 RUNDC3B MYL6 DSP ARHGAP18 FILIP1L TM4SF1 GPR85 HMMR LPAR6 SCARF1 KRT18 TFPI CPNE8 LRRC70 ENG HIGD1B ADAMTS5 IQGAP2 PTPRC TPBG SHCBP1 CD163L1 NR5A2 AHR TGM2 PDLIM1 TLNRD1 FRK CARD8 PABPC4L NREP POSTN CDK1 TAX1BP3 CCNG1 GRAP ELF1 HEYL PLIN2 TPM4 ACTG2 ITM2A PALD1 KDELR3 COL6A1 LZTS1 OGN HDAC7 COL12A1 ABI3 SPATA22 MMP13 CAVIN1 RILPL2 QSOX1 GALNT14 RBPMS2 COL11A1 MYL4 PDGFRB SLC38A11 SLC12A2 MMP11 RARG GMDS CDKN2B SCPEP1 LURAP1L NT5DC2 COL18A1 GRB10 TRPV2 HHEX GALNT1 LATS2 MYOF P4HA2 CAV2 NFATC4 GMFG FBLN1 HENMT1 CD3D PPP1R14A EXT1 HLA-DQA1 TES MMP7 HEPH CD2 PTEN FAS DMP1 EIF2B2 RARB RGS3 STOM JUNB LAMC1 FILIP1 GUCY1B1 NODAL INPP4B AXL KLF2 CDH11 RASGRP3 FKBP11 EPS8L1 PDGFA CCM2L ARPC1B DNAJC3 CCL8 ACSL5 PLEK2 CPED1 VANGL1 POLD4 CD40 TSPAN9 STC1 RHBDL2 ETS2 CALD1 HBG2 TSPAN15 SLC16A12 SRARP CSAG3 ATP11C GIMAP4 PLAC9 TMEM45A PTGS2 PCDH18 TBX18 PTPRM MGST2 POPDC2 ST8SIA4 PCLAF ZWINT MYLIP IGFBP4 EDEM1 DPEP1 ITGA10 COX4I2 PDE7B GBGT1 HMCN1 ADGRE2 GRM8 EPAS1 DAB2 TBC1D4 IFI44 CASP3 ITGA2 CARD6 PLCE1 ANO1 DOCK9 LRCH1 MFRP MANF FBN1 STARD4 TMEM165 RAP1B FOXD1 PDE1A STING1 COL4A1 LAMC3 MMP1 NRP2 TSPAN14 ARPC2 MAN2A1 HSPG2 S100A11 ADAM10 HCLS1 ELK3 RAMP2 CD48 OLFML1 NOTCH4 SEMA3F NABP1 FMO3 MAP3K7CL CLEC2B HEG1 S100A4 FZD6 VEGFC FGD5 LASP1 ASPN PAPSS2 CDC50B DUXA RALB MYLK RGS5 CTSS HLA-E COL14A1 PLOD1 CXCL8 FBLIM1 IQGAP1 NBEAL1 CMKLR1 AVEN TDO2 PLCB4 MYCT1 F2R CEMIP2 RBM3 PRKCH FOXL1 EVA1A CXCL6 FUOM HBEGF TMEM109 EIF4E2 EGFL8 PALMD ACVRL1 TESC POMP FAM3D CTNNB1 MAN1A1 SEC23A ESAM FOXS1 FLVCR2 GPX7 MAGED2 UACA LAMA2 NKG7 CTHRC1 TBC1D8B TK1 COL6A2 TWIST1 COL24A1 YME1L1 APOBEC3G ENTPD7 GPX8 RGS1 RPL39L CDC42EP3 CD163 GIMAP8 TEAD4 CREG1 SH2B3 CCN2 RECQL C5AR1 FLI1 PHETA2 MYL9 CD93 HBG1 DSE SFRP2 STARD8 HBA2 TNFAIP6 SLC46A3 HBA1 CALCRL CXCL12 COL15A1 COL6A3 IL1R1 COXFA4L2 FCGRT MSRB3 SLC29A1 KCTD15 FZD4 UBE2J1 EGFL6 CYP7B1 VWA1 SLC16A6 CLIC2 PLAGL1 S1PR1 LRRC8C BMP4 PALM2AKAP2 MTUS1 TCN2 SLC43A3 SERPINB1 FAP LMNA LRRC36 AFAP1L2 LCP2 IGF2 SPRY4 ATP10D ANPEP PCOLCE H4C9 PLEKHG1 C3orf80 STAB1 KANK2 TEK GNG11 NTAN1 TGFBR2 ERP27 PHLDB2 IER2 GIMAP1 RBMS3 CASP7 ARHGDIB GPSM3 GDI2 PELO LIMS1 CPM TUBA1C ARHGAP42 TP53I3 MPZL2 ARPC5 PCDH12 COL5A3 A2M SH3BP5 DACT1 IGFBP7 GASK1B FAM20A LY96

Column: DataSheet1.xlsx-Fig_1B-Gene_symbol
Genes (376): YBX3 CYSTM1 EPAS1 ALDOA CCL20 IBSP RGS16 FAM180A ZFP36L1 S100A9 NPPB SLC15A4 RGS17 CCN1 CD44 MXD1 SEC61G SERPINE1 DEPP1 ERO1A S100A10 NDRG1 UPP1 TPM4 TGFBI IL1RN CCL2 ADSS1 DDIT3 SIAH2 LGALS3 MIF LTF GPRC5A TUBB6 STC2 MT1H C1QTNF1 S100A4 DDIT4 MTMR11 TAGLN2 AQP9 GLIPR1 PDK1 SLC3A2 FCGR2B CDCP1 STBD1 GFPT2 FAM110C B4GALT1 CEBPB ANGPTL4 BHLHE40 SOD2 PGK1 RORA TNFAIP2 PRDX4 SYNPO TSLP ANXA1 KLF10 SPAG4 UBC PPP1R15A ELL2 GBP2 KCNE4 RNASE4 CHSY1 AK4 GADD45A GAPDH MMP1 CYTIP IGFBP5 CDKN1A SLC16A3 SAT1 WTAP RAB42 VIM ERRFI1 CD300A IGFBP3 SLPI ANKRD37 IMMP2L PLA2G2A HSPA6 SLC16A10 HSPA1B PPP3CC IL1A SLC6A6 ITGA5 TNC TNFAIP6 FRMD3 CXCL1 DUSP5 DOK5 OSMR TMEM45A CSF3 CHI3L2 UAP1 NRP1 CA12 SERTAD1 LY96 FAS GEM P4HA2 LOXL2 MET MSR1 TPI1 S100A8 VKORC1 AKAP12 TMEM158 LGALS1 VMO1 RND3 PFKP SLC25A37 RGS1 MYC GYS1 MTHFD2 MMP7 MT1X TNIP1 CNN1 SQOR RUNX1 HSPA5 FGF11 CXCL8 NNMT SDC4 GPR183 CHD1L CAVIN1 BIRC3 C5AR1 IRAK2 DHRS3 PTGES MAFB IGFBP2 TRIB3 NFIL3 GRB10 G0S2 HOXA4 FNDC3B CLIC1 PIM1 RAB20 SOCS3 ARSJ INSIG2 ARL4C ANXA2 BNIP3 P4HA1 LIPG ICAM1 THBD PDLIM3 FTL CXCL6 SPSB1 NGLY1 PLIN2 SPINK1 ITGA3 ENO2 NUPR1 METRNL SAA1 C5orf46 LYZ TFPI2 FOSL2 GADD45B FBLN5 CNN2 KDM3A FAM114A1 CHPF FN1 RARRES2 XBP1 MT1G BEND5 PDPN TCIM IER3 ZFP36 MT2A ISG20 BTG1 ARRDC3 SMS CP EIF4EBP1 ATF4 LSP1 SPP1 SLC16A1 EFEMP1 LDHA EFCAB3 JUNB RDH10 TIMP1 PI3 NAMPT ENO1 PTPN12 ADAM8 STC1 SAA2 CTAGE6 TNFRSF12A TGIF1 BCL2A1 MYADM ATP13A3 CD68 CAV1 EMP3 EGR1 SMIM3 HBEGF GLUL LIF OSER1 SLN PCSK1 NOL3 FOSL1 LMAN1 ATF3 TNFAIP8 JUN CD163 HSPA1A BACE2 CXCL3 SLC2A3 CHRNA9 GJB2 APLN GAL C1S TNFAIP3 ADM THBS1 GPX3 VEGFA FTH1 WSB1 MYOF OSGIN1 UGCG CLEC2B KRT75 EGLN3 NFKBIA KLF6 SYTL2 LOXL3 PPP1R3B PLP2 HK2 CFB SHMT2 CIART PLOD2 IL32 PFKFB4 CCL3 PRSS23 DNAJB1 TMEM38B ADAMTS1 CHI3L1 TGFB1I1 PYGL NRN1 NFKBIZ FOS PPDPFL COXFA4L3 HAS2 SLC39A14 IL1RAP CXCL2 KLF5 TAGLN CLDN1 ANG SLC43A3 CTSL CLCF1 SPOCD1 ARHGEF35 EEF1AKMT3 COL6A1 DYRK3 VCAM1 CRABP2 DDIT4L RGS2 ABCA1 CCL8 SLCO4A1 NT5C3A BNIP3L EMP1 RRAGD MSANTD3 MCUB ZNF395 RLF DPYD LOX HILPDA FAM162A MAFF TCAF2 F13A1 JMJD6 PCOLCE2 CLEC5A ATF5 IL6 CCL7 FAM20C C1R SEC24D CA9 PTGS2 PLAUR GBE1 CD9 PTX3 DUSP1 CHRDL2 CXCL5 GPNMB WEE1 DNAJB9 MMP19 MKNK2 CXCR4 SRGN TREM1 TUBA1C CEBPD CFAP96 TRIB1 IL1B SLC2A1 EGR2 SLAMF9 HMOX1 MCHR1 SESN2 ALOX5AP

Column: DataSheet1.xlsx-Fig_1C-Commonly_enriched_genes_n_95; DataSheet1.xlsx-Fig_1D-Unnamed_0
Genes (90): RUNX1 TIMP1 NRP1 ANXA1 GEM GPR183 IGFBP3 EMP1 KLF6 BACE2 CCL8 MMP1 MYADM RGS1 CLIC1 ANXA2 SRGN NNMT DUSP5 P4HA2 BTG1 CLEC2B FN1 CNN1 SERPINE1 TGFB1I1 PRSS23 TUBB6 PLIN2 CNN2 CAV1 DUSP1 FNDC3B CCL3 LOX GRB10 CXCL8 FAM114A1 APLN TMEM45A ISG20 S100A4 PLAUR FCGR2B VIM LOXL2 KLF10 SEC24D B4GALT1 TAGLN MSR1 MMP7 LGALS1 PTGS2 IBSP METRNL TUBA1C TPM4 CD163 JUNB COL6A1 FAS TNFAIP8 S100A9 CXCL6 CCN1 TGFBI TAGLN2 F13A1 ADAMTS1 S100A8 GLIPR1 MYOF CXCR4 LYZ SOCS3 TNFAIP6 LY96 IL32 EPAS1 CXCL1 CAVIN1 THBS1 THBD HBEGF TNFAIP3 STC1 SLC43A3 ITGA5 C5AR1

Column: DataSheet1.xlsx-Fig_1G-Unnamed_1
Genes (38): SOCS3 FCGR2B CXCR4 JUNB CXCL6 LGALS1 C5AR1 ANXA1 S100A8 ITGA5 TGFBI FN1 PTGS2 GPR183 THBS1 TNFAIP3 S100A9 CCL8 ANXA2 LOXL2 LYZ FAS LOX CAV1 BTG1 ADAMTS1 CXCL1 DUSP1 LY96 CCL3 ISG20 APLN NRP1 SERPINE1 EPAS1 TNFAIP6 B4GALT1 RUNX1

Column: DataSheet1.xlsx-Fig_3A-Unnamed_0; DataSheet1.xlsx-Fig_3B-Unnamed_0; DataSheet1.xlsx-Fig_3D-Unnamed_0
Genes (13): LOXL2 ADAMTS1 BTG1 LOX APLN RUNX1 NRP1 CAV1 FN1 ITGA5 TGFBI EPAS1 ANXA2
